Paper: PMC9496669
Gene lists read by software from the paper's tables and supplementary files (Rummagene). Names were converted to human gene symbols, whatever the organism studied; row order is not kept.

Column: cells-11-02903.nxml--Target
Caption: of betweenness centrality (BC) of the subnetwork, which comprised 32 nodes and 254 edges (**Table 3**)  The degree of the top 30% BC targets from Table 1F2ARGSK3BDRD2FYNNOS2HDAC2FLT3HNF4AGRIN1CASP1CYP19A1CYP2D6CNR1CYP2C9MAPK8
Genes (16): CASP3 CYP3A4 HIF1A ALB CYP1A1 MAPK1 EGFR ESR1 GAPDH CXCL8 HSP90AA1 IL6 FGF2 COMT MMP9 AKT1

Column: cells-11-02903.nxml--Target_1
Genes (16): FYN DRD2 MAPK8 HDAC2 CASP1 CYP19A1 AR HNF4A F2 FLT3 GSK3B CYP2C9 CNR1 NOS2 CYP2D6 GRIN1
